Paper: PMC8908010
Gene lists read by software from the paper's tables and supplementary files (Rummagene). Names were converted to human gene symbols, whatever the organism studied; row order is not kept.

Column: DataSheet1.xlsx-Supplemental_Table_2-Gene_Name
Caption: Click here for additional data file
Genes (85): ADAMTSL3, AGBL5, AGRN, ALMS1, ANKRD6, ANKUB1, APOL4, AQP5, ATXN1, CARD14, CCDC183, CDH23, CEBPB, CHD5, CHST15, COBL, COG3, COX19, CTSW, CUBN, DCHS2, DNAH11, EPS8L2, EVC, EXOC1, FAAH2, FAM186B, FHOD1, FNDC11, FOXN4, FSTL3, GMPR, GPR45, HGH1, HK3, ITGA7, IVD, KCNH2, KIF7, KRT10, LRCH2, MAN2A1, MCM9, MEAK7, MKNK1, MMUT, NBPF8, NCAPG2, NIN, NPY1R, OTOG, PCDHB12, PCLO, PIGX, PIKFYVE, PLD3, PREX1, PRKCSH, PTPRU, RGS19, RHEX, RICTOR, RIT2, RYR2, RYR3, SEC16A, SERPINB11, SF1, SLC22A2, SLC47A1, SLC6A17, SLC7A3, TGM2, TMC2, TMCO4, TMEM210, TMPRSS6, TNFRSF1A, TUBGCP3, UNC50, UPF1, USP7, WDTC1, ZMIZ1, ZNF658
